Paper: PMC12881479
Gene lists read by software from the paper's tables and supplementary files (Rummagene). Names were converted to human gene symbols, whatever the organism studied; row order is not kept.

Column: 41467_2025_68146_MOESM3_ESM.xlsx-S1_Cluster_DEGs_of_CTCs-Supplementary_Data_1_Cluster_marker_gene_list_of_recovered_CTCs_from_PURE-seq; 41467_2025_68146_MOESM3_ESM.xlsx-S1_Cluster_DEGs_of_CTCs-Unnamed_7
Genes (819): ARPC2 RAB6A GALNT7 SLC35F6 JARID2 MSN KCNMB2 ADARB1 CDH12 EEF1B2 TET1 SCMH1 EFCAB3 RPS14 OAZ1 EPHA8 PLEKHA7 MGAT4C PDS5B COX7C PTPRO HMGN2 HINT1 STX8 TIPIN PFDN5 ANO5 RPSA2 DLGAP2 CACNG2 MT-CO3 ALG11 HTR4 SERPIND1 ASPSCR1 TNC FYB1 RPL35A DAAM1 MYOM1 EEF1G FMN1 ARHGDIB PBX1 RPL36AL DCP1B DAPK1 RPL11 FRMPD4 FGD6 NBEAL1 ARHGAP15 TMBIM6 SEMA6A ESD ROR1 C16orf95 ANKS1A COBL MGAT4D SARAF EBNA1BP2 LYPD6B RBL2 NKPD1 LRRK1 RPS26 ARPC3 TMEM182 CLOCK RPL23 CCDC91 LDB2 CENPP RNF144B NINL XPO5 RPS3 RGS6 RPS19 HNRNPA2B1 CSMD2 COL24A1 RPL6 HIF1A RBFOX2 KLHDC8A FNDC3B PIM1 TJP1 RPS17 KCNC1 ASB3 FAM185A ZNF385B ATP11A ARMC9 ZNF8 TTC23L GRIA1 USP32 HSPA8 SLIT3 PTPRD RELL1 PLPP3 OR8A1 MECOM PPDPF PLCH1 ATXN1 PCDH15 DNAH2 EPHA6 CA13 HPSE2 KCNS3 OLFM3 CNTN5 KATNIP TICAM1 RFX3 FGFBP2 SRGAP3 BIRC6 RNF213 UBA52 UBB CNTNAP4 SCAMP5 TRIM69 CRIP1 CDC42 ASPH CYTH1 RPL8 IL36B LSAMP INKA2 TAF8 USH2A PLEKHG5 MICAL2 ADD3 RPL19 PDE7B NAV3 S100A6 CD3D FTH1 DZIP3 IMPG1 MAN1A1 LTB ATG10 SSR4 PAK5 CMTM8 CNTRL C9orf85 RPS6 DDX18 RPL13A GLIS1 SCML2 ACTA2 KCNMA1 RPL9 TNRC6C PRKD1 CCL5 DISC1 EEF2 CD52 RFX7 ZNF90 MT-ND2 ATP5F1E SLC25A6 RPS13 ACTB SRRM1 RPL12 GSE1 RRH HHAT CSF3R ADGB POM121L2 DDX5 MACROD2 ETS1 PSTPIP1 NDUFA1 OOEP GLCE SHPRH DUSP10 TOMM7 SKAP1 H3-3A ST8SIA5 CNBD1 TRIOBP PRF1 RPL24 MPZL1 TMA7 CFAP69 RPL10 RPS20 SRGN KLRB1 CDH13 RPS8 PLAC9 CDH18 RYR2 BAIAP2L1 TMIGD3 RPL38 CADPS PAPPA2 GNGT1 DDAH1 GPR39 MT-ND3 FRAS1 MBNL1 MIF BBS9 RPL3 BCL2L2-PABPN1 UGGT2 PLCB1 PLOD2 CST7 CFL1 MYL12A MED12L ADAMTS17 ANXA6 RPL21 NKAIN3 ASCC2 TG GALNT2 CRADD PTGER3 ABL2 GRIN3A LEPR GUCY1A2 GNAI2 TENT5A KCTD1 ABRAXAS2 LARP6 COX6C AUH MAGI2 KCNH5 XYLT1 RPS15 NRP1 EEF1D TXNIP KLF2 ADGRL3 SPECC1 RPS23 COL19A1 UNC5C KLRD1 PALS2 NR6A1 SLC27A4 KIF18A CORO1B TMTC2 VCAN RPSA RIMS2 TPT1 NANOG CXCR4 ELMOD3 PLEKHA8 LRMDA MT-ND1 ITM2B FILIP1L ARPC5 OSTN RGS22 CYP7B1 LAMA2 ROBO2 CERS6 RALYL CCDC149 KCNIP4 UBLCP1 DPP10 RPL37 DLG2 COMMD6 NELL1 HNRNPA1 CCDC178 ACOT7 MARCHF1 DMD RPL18 GZMA GMFG C8orf74 RPL4 RPL30 B2M ZBTB16 NLGN1 HECW2 PSMD6 CCL17 APOO MYO5B TLE5 MS4A4A PLAUR PRCP BCAS3 RFX2 MAGI1 POLR2L NHERF1 ATP5MG SUN2 GLOD5 RPL37A EFHC2 ID2 CALM1 PCBP2 STS TMEM45A BICD1 COL4A1 RPS10 RPLP2 DLGAP1 NCOR2 PCDH10 PCDH17 LYRM4 RPL29 RPS15A PALLD SVIL RELN RPS11 ABCB1 CD44 S100A4 HCST MYH14 RB1 HDHD2 PRDM1 RPS9 PXDNL DIS3L2 UBC RPL15 RPL23A LCLAT1 ATP5MC2 ASIC2 NOP53 RPS16 MAP7 WWTR1 SEMA7A HLA-C ERI2 NME2 WFDC3 MT-ATP6 LUC7L CD48 RPS29 PACRG PDE1C CYBA PABPC1 EIF4A2 CA8 GGACT UPP2 PTPRJ PCDH9 KDM4C SMCO2 XPO6 ADK GAPDH TAGLN2 FAU HLA-A MT-ND4 RMP64 AGPAT5 PRKCH RPS18 DAB1 LOC105379199 MT-CYB PLAC8 GBF1 RPL32 DEFB116 ARPC1B MT-CO1 RPS4X CNTNAP2 PRR16 AUTS2 RPL41 H3-3B ITFG1 NMNAT2 ATP2B2 ZNF875 BEAN1 CHODL SHANK2 OST4 PLCB4 UQCR11 PRKN CAPZB CUBN TRPM3 P3H2 DOCK11 ADCYAP1 FTL IL1RAPL2 RBMS3 KCNK10 NRXN1 CCDC102B SEPTIN7 LRP1B SULF1 DCLK1 DACH1 AKR1D1 TBXAS1 HLA-B TRIM5 NXPH1 BTG1 PDE4B ADAMTSL1 YWHAZ KLK4 TMEM214 LRFN2 RPL27 EMP3 NAP1L1 IDO1 PLCL2 PKDREJ ERN1 IL32 SERF2 MYL6 PEAR1 DHFR EYS GNAS MCTP1 TRAK1 NDUFA13 CD7 ZSWIM5 MEIG1 OTOGL HSPBAP1 SPOCK3 HCN1 CALM3 RPS4Y1 PDE4D COL21A1 NACA SMPX RPS21 CADM2 S100A10 CCND3 CSMD3 NUCB2 CYP39A1 ENTREP2 GARRE1 ZFP37 MYL12B TEX36 SMIM31 STK26 NRG1 RPL22 CD247 IL7R ANGPT1 AGMO MGST1 ANKRD44 SGCE VIM C5orf34 SNRPD2 CACNA1C HDAC9 GRIN2B FRYL ANKS1B LITAF DPYD RPS2 VPS26C RPL35 FLNA C12orf75 MMP11 RPL36A SYT16 RPLP1 SDK1 EIF4G2 ST3GAL4 DSCAM PTPRG PTMA FASTKD3 AMBRA1 CALY NPAS2 ITGBL1 RPS24 ZFHX3 AIG1 SMN1 ZNF549 ERC2 VPS13D GPC5 COMMD1 SPOCK1 PLSCR4 RPS5 ATP5ME VGLL4 EXOC6B CPNE4 HSP90AA1 DHCR7 FAM47E SPAG16 ZNF559 SNX6 PLPPR1 RPS27A NFIX RPL14 SYTL3 TCF7 RPL28 ERCC6L2 KLHL14 RPS12 SLC27A2 CYRIA RNF130 LRRFIP1 WDPCP ITGB1 HS6ST3 WIPF1 SPRY3 ADGRB2 PDE11A OPCML CFAP299 COX7B2 ZNF559-ZNF177 RPL27A NKAIN2 TMSB10 KCNQ3 SOX5 CCDC33 SGK3 LCP1 STEAP1B ME3 ZNF3 PRAG1 IQCJ-SCHIP1 FXYD5 DNAH9 CAP1 GLS RPL7 MYRIP CALR SLX4IP NEGR1 C1orf87 CD99 RGMA EIF1 CDK18 COXFA4 CYP19A1 BANK1 TMEM132D PNISR RAF1 TPK1 PTPRC RPL31 MT-CO2 YWHAG RPL10A HLA-E RPL39 RIT2 TLK1 ADD2 RACK1 GNLY CSMD1 RPS10-NUDT3 SH3TC1 HORMAD2 ZNF423 CCNI ANXA1 PLXDC2 NTSR1 BMERB1 RPL7A RPS28 PFN1 ADGRB3 RBFOX1 TAPBP FAM227B IFITM2 COL1A1 FGF12 CD74 RUNX3 ARL4C SON TENM2 RPS7 AHCYL2 JUNB PTPRK NKG7 CDC42SE2 PTPRCAP EYA4 HPS4 RPLP0 PRSS51 EBF2 FGD4 CACNA2D3 PLEKHA6 GZMB TLE1 LAPTM5 SIK3 ZNF675 STARD13 BCL2L14 AHNAK NDUFAF2 TAFA1 COX4I1 IFT52 TSHZ3 PPP1R16B CHCHD3 KLHDC8B LGI1 CELF4 AGBL4 MICOS10 ZFP36L2 RAC2 SPAG17 CD3G LINGO1 INPP4B RAP1B NBL1 DIAPH2 RPS27 NIBAN1 RUNX2 EEF1A1 PCYT1A EIF4A1 ATP8A2 BAZ1B UNC13B RPL36 PCDH7 TXNRD1 SNED1 CAMLG CLTCL1 CES5A IFITM1 PIP4K2A TSC22D3 AEBP2 ELP6 SERAC1 WDR19 SCML4 ELOB GABBR2 KLF6 KALRN CORO1A BTF3 SLC17A3 RPS3A LDHB TMSB4X EPB41L3 SMIM35 BPTF GRID2 GZMH COL4A5 RPL13 TMEM132B MAMDC2 TUB CD163L1 SUGCT ARL6IP5 UQCRB KIAA1217 NALF1 ACTR1B SRSF5 TBC1D1 SORCS1 TMEM132C TIGAR FAM168A LY9 RIPOR2 GASK1A FAM135B TAF1 GALNTL6 SH3BGRL3 EEIG2 RPL17 SMUG1 MT-ND5 CMYA5 RPL26 YWHAB PPIA SUSD5 ELSPBP1 MPHOSPH8 CFAP54 RTL4 NECTIN4 HMGB1 SPACA5 SYNE2 ITGB2 ACTG1 CCDC150 KIAA1549 MYO1D MEOX1 PALM2AKAP2 ARAP3 PRRC2C OR8D1 RPL5 MSL1 RSF1 PCBP1 KIRREL3 MYH9 CENPA ATP9B RPL34 EPHA3 RPL18A PPP2R5C RHOA RPS25

Column: 41467_2025_68146_MOESM3_ESM.xlsx-S2_enrichr_Jensen_cluster_1-Unnamed_8
Genes (12): YWHAG ATP11A CACNA1C HDAC9 SVIL CSMD2 NPAS2 SPAG17 ELP6 KIAA1217 KALRN LDB2

Column: 41467_2025_68146_MOESM3_ESM.xlsx-S3_enrichr_Jensen_cluster_2-Unnamed_8
Genes (20): HPSE2 BCAS3 TSHZ3 RFX7 MGST1 ANKS1A FMN1 CDK18 CYRIA SLIT3 NINL SERAC1 SDK1 ZNF385B NMNAT2 BAZ1B GRIN2B PLCL2 PTPRG NR6A1
